Paper: PMC7879582
Source: Rummagene, which extracts columns of genes from supplementary tables. Genes are given as human symbols even where the study used another organism, and not in the table's order.

Column: JEM_20201803.nxml--Unnamed_2
Caption: PMNs (Fig. S4 C). Mouse and human genes associated with PMN-MDSCs are presented in **Table 1**  Genes associated with mouse and human PMN-MDSCLILRA5LILRA6LIRRB2LILRB3LYNMEFVMMP12NCF2OSMPLAURPTAFRS100A12S100A8S100A9SERPINB8SLC11A1SOD2TREM1
Genes (32): ADGRE2 ADGRE3 ADGRG3 AQP9 BCL2A1 C5AR1 CCL18 CCL20 CD300E CTSC CXCL1 CXCL2 CXCL3 CXCL5 CXCL6 CXCL8 CXCR1 CXCR2 FCGR3B FGR FPR1 FPR2 HCK HK3 ICAM1 IL15RA IL1B IL1R2 IL2RA IL6 LILRA3 MCEMP1

Column: JEM_20201803.nxml--Unnamed_3
Genes (17): LILRA5 LILRA6 LILRB3 LYN MEFV MMP12 NCF2 OSM PLAUR PTAFR S100A12 S100A8 S100A9 SERPINB8 SLC11A1 SOD2 TREM1
